Paper: PMC7802185
Gene lists read by software from the paper's tables and supplementary files (Rummagene). Names were converted to human gene symbols, whatever the organism studied; row order is not kept.

Column: 12935_2020_Article_1737.nxml--Gene
Caption: mRNA levels. The 2−△△Ct method was used to calculate the changes of relative mRNA [**1**]  Primer sequencesHomo-TCEAL7AKT1AKT2STAT3β-cateninTGF-βYAPc-MycFOXO1GAPDHMus-TCEAL7miR-758U6
Genes (7): GAPDH, YAP1, MYC, AKT2, FOXO1, STAT3, AKT1
